Paper: PMC4931446 (part 2 of 3)
Source: Rummagene, which extracts columns of genes from supplementary tables. Genes are given as human symbols even where the study used another organism, and not in the table's order.

Column: srep29046-s2.xls-2165SigGenes-Transcript_ID
Caption: Supplementary Table S1
Genes (1926): AKR1C4, WDR12, PYGO2, PPP6C, ARHGEF9, KRT24, RP1L1, SLAMF6, ADIPOQ, PAX9, TCEAL2, PLCG1, ACTL10, PPARGC1B, KLK11, PASK, LAMP3, AK3, MLLT6, ERVW-1, LYZ, TMEM165, EPB41L5, SH3GLB2, NIN, TRIM72, TIMM17A, CGB2, NME7, RNASEH2B, OR4D10, IL2RB, ZDHHC23, GADD45G, EXOSC6, EPB41L4A, MAGEC1, ZNF81, GPR18, CERS6, SREK1IP1, SERPINA2, BEX4, RAB12, VEGFA, S100B, P2RX5, STAP1, TFF2, FAM3A, OPRL1, ZFYVE16, USP3, DOCK8, KLHDC7B, PDZD11, SELENBP1, SCG2, DAGLB, PATE2, TRNAU1AP, CD82, CCN2, BCL2L15, USP8, GREM1, PANX3, ZFC3H1, TGFBR3, ALOXE3, H4C2, IFITM1, KIR2DL2, GARRE1, ATR, VPS29, MYF5, GATB, CA5B, ZNF521, DCBLD1, TCAF2, RIMS3, UPF2, ARL5B, ENSA, CRHR2, MAP3K7CL, H2AC8, RUSC2, KRT23, CTRB1, GPR65, DMXL2, SLC44A2, CDH4, CST7, MCTP1, HDAC4, NEMF, KRT39, KLK8, OTUD7B, SLC15A2, UPF3B, TEX13A, CEP85, FAR1, H2BC3, GOLGB1, BTBD8, PMEPA1, CHAF1B, CYP2F1, KIAA1671, MLLT10, RNF207, COL18A1, SPINT3, PKD2, CSTPP1, EIF3J, CT45A5, GPX7, XKR5, CHPT1, NOS2, CD200, C1QL3, DENND5B, SLC25A4, RNF146, PIGQ, CEP192, HSPA14, MYH8, PPP6R2, RPS19, CHI3L2, SERPINB8, USP20, CFAP410, VCAN, ACVR2A, CD247, ZNF280A, DMRT1, ITGA4, HRH2, OR2T3, RAB5B, C12orf57, BAIAP2L1, QSER1, MICU1, GNL2, MICAL3, PCBP4, TCF7, ZFP1, RPL35A, PIK3C2A, CLCN6, CTNNA3, ORAI2, RUMY4, ADIPOR2, TMEM184C, TMF1, ITPKB, HSD17B6, PCED1B, FAIM2, XPO6, C7orf57, ROCK2, H4C3, RNF185, PLEKHG1, CCNJ, SLN, MGST1, SFR1, CABP1, TRPM3, CHIT1, LCA5, RTN4RL2, MED6, RCSD1, RLIM, JARID2, DGKH, TTC22, CASP4, UBE2V2, CHRNA9, CDS1, SFT2D1, CEP295, SPON2, IPMK, CRH, SHANK3, ZFAND2B, COL6A2, ST8SIA4, DDX31, RPLP2, ATP6V0A2, GZMA, ANKRD34C, SUV39H1, ASS1, SLC47A1, IFT88, UCN2, PYHIN1, DPF2, S1PR4, AHDC1, FEM1A, IL7R, PPP2R5C, SPRED3, KIR2DS4, RPS27A, CDADC1, EDEM1, DDR1, ETS1, KIF13A, GNB1L, NNT, SLX4IP, SLC25A40, RPA2, SKIL, FNDC3B, CDK5R1, CLCN5, OSBP2, TMEM167A, BMI1, POFUT4, ZNF76, CXCR5, DENND1B, FAM81B, ACOT11, WNT10B, PCLO, HOOK3, CELF6, SIRT3, RANGRF, NUDT8, SPRED1, SLC45A2, ZNF250, SLC35A3, AKR7A3, LMNB1, LIM2, FGD6, PNO1, PAX5, APBA2, FAM135A, EVPL, BIN1, STXBP1, MTRFR, DUSP10, TAOK2, OR1L1, LYPD2, CHML, HIP1R, MAGED1, LHFPL6, DIO3, ZNF354B, CTBP1, PABIR3, ACER3, BCR, PTGDS, VTCN1, LYST, TFEC, ALPK1, OR4K13, SYPL1, VPS26A, NRROS, NT5E, MCM2, SAMSN1, USP12, CARMIL2, CD33, ZNF157, SCNN1A, PRSS58, TNFRSF10B, BTLA, KRT73, IFT74, KANSL1L, CCN6, CCR2, ENAM, ANKRD30BL, SBK1, PDE1B, BLM, SLC16A12, DHRS3, LCTL, LINGO4, CSRP3, PHAF1, CYFIP1, GRIN1, NCF2, ITSN1, BCDIN3D, CCDC107, LRRC8E, OR2V2, F2R, SH2D1B, TMED5, FLT4, FGL2, ZNF267, PTGES, SLC6A9, SLC2A5, TLR2, LRRC56, METTL15, CYP2E1, NIPSNAP3A, ARHGEF35, HBM, WSB1, GDAP2, UROC1, QSOX2, ZAP70, ECHDC1, TMEM156, TULP3, USP27X, TNFRSF18, ARID5B, MRGPRG, DCST1, KLF8, LPIN3, PTPN1, EBP, DCXR, TRAPPC4, SLC38A1, AGFG2, KCNK13, INTS3, FCRLA, FAABTP, ATP1B2, ANKRD34A, FXYD5, IFT52, PCDHB5, VSIG10, NUFIP1, WDFY3, RAD23B, PLAU, SOCS6, FAM110A, TSLIG3B, TMC6, DDX21, MYOC, ANKRD40CL, ATPAF1, OSMR, FUT9, NUDT15, LNX1, P2RX1, TNS3, COP1, GTF2F2, ERBB2, FTO, DYNC2H1, CEL, KCNIP3, SREK1, ASCL1, EBF2, DTYMK, ATP8B4, BTBD10, TTC9, HTR2B, ISG20, ECE1, CFAP95, SMIM19, FKBP14, PLXNA1, ATP5MGL, CACNG2, COQ10A, SAMD3, GPSM3, VTI1A, SPOPL, OR5AS1, PLD1, ITGA7, MAST4, CHM, ANKRD16, RRP12, MYH6, FOSB, VPREB3, DNASE1L3, ROR1, COL9A2, SRSF7, TELO2, CPED1, DRC11, PDE4D, HYDIN, HYKK, PORCN, PFN2, VPS26B, SNTB1, KRTAP13-1, TAS2R42, DHX37, SLC35D4, FAM53B, JMJD6, CLEC7A, PRAG1, APMAP, MAP4K3, SH2D1A, CCDC112, HNRNPA2B1, VAT1, USP17L2, TBX21, GCSAM, SANBR, RND1, IL22RA2, MAN2B2, ZNF257, TRPC5, AKAP9, GRAMD2B, GNE, FABP5, FA2H, CPNE9, IDE, CARD16, HPS6, IFIT1B, FCRL1, TPO, ARL13B, LGALS3, DNASE1L2, CIB1, MROH9, ZSWIM5, ZNF69, NAIP, CFL2, CREB5, OR3A2, TNRC6C, FAM177B, KRTAP20-2, TSPAN5, KRT71, UACA, RCAN2, RHOF, CLPB, H2BC26, ADGRG5, ANKS1B, TCF3, SLC36A4, TCF25, CTSW, TMPRSS7, ZNF117, RASSF6, CFAP221, LACC1, KCNJ1, PRRT3, SLC22A15, LRRC49, ARIH2, HMGCS1, TBCC, RABEPK, ESF1, MT1H, LCN10, TBC1D2, MTRF1, PRR7, H2AC16, LRRC55, CYP4F11, LIN7A, ATP1A4, SLC1A2, MEGF6, PKDREJ, CD2, ERLIN1, SIPA1L3, CD28, OR7E24, FAM111A, ZNF543, CD79A, MUC17, CDC20B, SLC35F4, ATP5IF1, PNPLA8, KCNK10, KRT222, PHOSPHO1, CLEC12B, VGLL1, PLXDC2, MAP6, GLS2, EVA1A, AMIGO2, CFAP46, CIRBP, GPATCH2L, POMP, ATAD2B, GSTO2, KLHL22, CNOT2, HID1, TUBB3, CCL28, DEGS2, MYBPH, MRPL49, RAB44, AGAP2, SLC17A1, RAB5IF, OR4D1, TAF1A, CD96, ASB12, RPL10A, TSR2, DNAJC6, PHEX, GZMK, ITK, EIF4A1, NFE2L2, PSMG4, HHIPL2, PIN4, FHIT, TSPO2, TMTC2, NPSR1, SLC39A7, BLK, SLC31A1, APOF, CD36, NOG, TBC1D17, RAB28, CNOT11, PON2, SALL1, GPN3, RELT, KALRN, NHERF1, TYRO3, TCFL5, STAT4, PAQR6, NR2C2AP, SCARF2, PEBP1, PRKACB, DCDC2, ORC6, CAD, RNF25, GEN1, PROX1, AEBP1, TPD52, BCL2, ATG16L2, IL20RB, CCDC146, NEU2, LENEP, GLIPR1, WARS2, CD8A, LCK, SLTM, MMUT, P2RY10, GATAD2B, NLRP3, GRB2, SF3A2, DST, HDIP1, FSTL3, TSPAN6, PPP1R3C, GRPEL2, CFAP92, LCN6, HIRA, LTN1, UBE2C, MYH11, ZNF225, CD22, RAB30, TMEM42, ZEB2, MUCL3, HSPA12A, SORT1, SSB, FPR2, GNG7, NUP58, ANKRD33, NKG7, OGFRL1, ARHGEF5, DENND2C, PCP4L1, GDF5, CEP128, FCER2, FAF2, ZNF557, ANKDD1A, SLC39A11, IL2RG, SSBP4, UBE2Q2, ARHGEF10L, DAXX, SLC5A4, IGFBP4, SLC9B2, RETREG2, GRIK4, NKAIN3, CDHR1, LIX1L, THOC2, GRIN2D, AKAP5, CPSF1, PIP4K2A, MRE11, HOXB3, CIT, RNMT, C1QC, ZNF233, RITA1, RIF1, ZNF408, ZFP82, ANTXR1, CD58, RBM19, DCC, ANKRD42, P2RY8, KCNA6, COL11A1, CEP152, OTUD4, HEMK1, IL9R, SPRING1, MLF2, FCMR, MIF, PGK1, FBXO21, SLC1A6, TTC12, ATG10, SYT15, SRGAP2, DEFB124, EVC2, ZNF518A, WDR76, ARL5C, ACACA, RPA1, SLFN12, ZCCHC18, EWSR1, RIIAD1, SETD7, CYFIP2, GRIPAP1, ZC2HC1A, TOMM40L, PA2G4, LRRC20, KIR2DL4, PDGFRB, CTSF, UNC45B, MAPK11, WDR26, ASMTL, ADAM9, TM4SF18, RGMA, GJD3, DMXL1, LARGE1, EIF3A, BACH2, RBM41, TSPAN3, SNX10, HEATR5A, CNNM2, PHF20L1, ATP6V1A, CD52, S100Z, TBC1D7, SMC4, ZMYND11, NXN, WASHC4, HOPX, C9orf72, KLHDC8A, SNX22, SERP1, HK2, VEGFB, ZDHHC12, PPP1R12A, PLA2G12B, TPM3, MAPRE2, NAP1L4, ELAC1, DNAJC2, MBOAT4, CHRNA4, GRK1, PRKCH, HCRTR1, METTL22, SCLT1, RAX, C1QA, SHISAL2A, EYS, JRKL, PPIAL4G, BLNK, JAG2, OGFOD1, SEMA4C, MTF1, TFR2, PKP3, SLC25A38, FGF17, SCEL, BBS12, SDR42E1, PDCD2, YIPF6, GPR19, CLIC3, EPHX2, KIR3DS1, ABCD3, GDF15, SUN1, ZHX2, RHD, LCN2, CCNH, RILPL1, TONSL, KCNA1, SBF1, TMEM109, ENTPD2, ENHO, ATP8A2, SQLE, MSTN, STOX1, HAND2, RTN3, GZMH, NEK3, QTRT2, GSPT2, TCERG1, PPP1R37, KCNAB3, DHX29, PLEKHF1, THAP9, WNT7A, CCDC88A, DGKG, PPP2R2B, BCLAF3, LRRC74A, PRDM9, XAGE5, YIPF2, RELCH, EPB41L2, RNF187, KLC4, ENTREP1, CIAPIN1, SLC30A4, FKTN, PLXNA4, SUMO1, BORCS7, GIPC3, MBOAT1, RNF208, PPP1R42, CXCR1, GDF2, PROCR, TNFAIP2, CRX, DPT, CNPY4, ANKS4B, CLIP1, MTFP1, CD3G, TNFRSF11B, U2AF1, UBA2, KIAA0825, TOP6BL, SH2D2A, ANKRD26, DYNC2I2, SLX9, GALNT3, TTF2, ADORA2A, CD3D, LDB2, C19orf12, SEC14L2, NEK4, SCNN1D, SGPP2, SPIB, KIR2DS1, SOX15, STK24, CNTLN, PPP1R16B, PDPR, EBF1, LRIG3, CSH2, PIRT, SLC16A8, DOK5, TANK, TRMT112, ZNF140, PRAP1, C19orf25, NTN4, FCRL3, FCRL6, AHSP, POMGNT2, BCL11A, CHD1, TMEM176B, WDR6, MAMSTR, MIA, SSMEM1, PTK2B, CARD18, BSPRY, TXNRD1, PELO, CNBD1, MAP3K10, PLXNB1, BTBD16, FRMD8, POLG2, H3C4, ARHGEF3, NANP, RGS13, IL17REL, CAPN15, ZBED4, ATG13, RRM1, RAB3B, GPS2, ACAA1, IFNGR2, PRSS1, BCL11B, CA11, APOBEC3H, HOXC6, SDCBP, TMEM121, PAIP2B, PBX4, BOD1L1, TRIO, AKAP6, BTNL9, TRIM3, CEACAM19, ADAMTS1, LRP11, STUB1, CDC20, PKN1, SLC38A6, ADISSP, FPGS, HINT3, PPP2R3A, CHL1, CCR6, APEX2, SIDT1, IQCF1, CEP83, FANCM, CAPZB, NCR1, CFAP97, FOXO1, ZUP1, NAT9, SHOX2, OR1A2, ZNF850, ANXA6, TMEM97, GPM6A, CCDC61, ACSM2A, ZNF358, CIMAP1D, HCCS, KBTBD11, HMCES, MEN1, HNMT, OR4Q2, HNRNPH3, DEPP1, NOL8, LIG1, FEZ2, GDF1, CD19, P4HA3, CEMIP, OR6B2, DCHS1, PLA2G4A, CD72, JAK1, ALDH5A1, CARHSP1, FAM131B, ISLR, BCL2L14, HNRNPUL2, DTHD1, ITGAM, NPPC, GUCA2A, PDE8B, ADGRD1, ZNF211, PRF1, PSMD12, PLEKHA1, HEPH, AKR1C3, EEIG1, CLTCL1, TEX35, CELF4, SPHK2, ZER1, HMGXB4, KCNIP4, VNN2, IFT20, LDHD, LPAR5, OPTN, NFYB, KLF6, ZNF37A, ZDHHC18, MAZ, BOLA3, MANEA, SPOCK1, SCARA5, E2F7, SLC26A5, CFAP36, CLEC17A, POU3F1, SMARCC2, SLCO4A1, SLC27A4, SPOCK2, ATG7, KIR2DS2, TMEM106C, RRH, GZMM, KIR2DL1, TRIB2, NOP14, CHMP7, LARGE2, CTXN3, ST3GAL6, AVIL, FABP3, FAM184A, RUNX3, PGM2, CLDN19, EIF5A2, FGFR4, MIS18BP1, TPR, PARPBP, SKAP2, PLPP5, TMEM171, CHD3, NPFFR1, FRMPD1, NUTM2G, HMGB2, NMRAL1, PER3, PELP1, ALOX5AP, KRTCAP2, ERV3-1, FMO5, NHERF2, ZFY, TDRKH, PKIG, MAF, BPIFA3, TMEM14A, CSTF3, HNRNPUL1, HDX, VSX1, C6orf89, PSMB11, EGLN3, PLBD1, KLHDC2, ORMDL3, TP53I13, DEFB105A, NSG1, NPDC1, ALPK3, KRT16, BCAP31, DCUN1D1, FER, LEF1, CEACAM6, VN1R2, RBM47, BYSL, TBC1D10A, TINAGL1, CNPPD1, GNAL, RASAL3, SBSPON, TP53TG3, CYB561, PERP, HTATIP2, GRHL1, IPO4, CDK5R2, LRRC8A, DOCK4, SMARCD1, ZNF550, NOX1, SMIM20, KERA, PLXNA3, TES, ATP1A3, SOX10, MLLT11, OAT, VPS37A, GCA, PRPF39, KCNE2, LACTB, CCSAP, KLF3, SEMG2, XKR8, TFDP2, CTDSP2, HOXC11, SALL4, POLK, CYP11B1, ZNF326, FBXO47, GPR161, CHAC1, RNF175, SLC30A8, MS4A1, PPP1R3F, DIABLO, ZNF134, CDK5RAP3, PLA2G1B, COL28A1, CEP41, ILDR1, WFS1, DDIAS, SPRTN, CCDC171, IL2RA, IGFBP1, RASSF5, ORMDL1, SOX18, OR1F1, DUS4L, GOLGA4, ZNF644, FREM3, COX7A1, KLF4, PRKD2, IQCK, TRIOBP, ORAI1, ITPR3, SNX16, FOXD2, PPIAL4A, RNASEH2C, ANXA11, SLC25A16, PPP1R1A, ISCU, OLR1, ST8SIA3, CELA2B, TCL1A, ZC3HAV1, BIVM, IKZF3, ALKBH6, CGAS, GLYR1, TMEM33, PTGDR2, PROKR1, SKAP1, FLRT3, NPHP1, DCTN4, STPG1, TCTN1, SMIM12, TET2, RASGRP1, MANBA, CMKLR2, KLRK1, CALR3, SLITRK6, UCP2, CNPY2, MDGA1, PHACTR3, KRTAP21-1, IFNGR1, ANKRD52, FCGR2B, PPIP5K2, CENPVL1, ANKLE1, CEACAM1, NBEAL1, CLDN17, CDC42BPA, TIGIT, DNAJC22, FAM117A, CST8, NPW, ADGRB3, MCCC1, SCN4B, ZNF596, SLC16A3, PHF1, GPR50, CHCT1, ARHGAP23, CDCA8, RBPJL, NPR3, IER3IP1, RORB, PSMA2, LRMDA, SH2D7, FAM86B1, GCFC2, MMP23B, SEMA5A, NLN, S1PR1, TBX6, TAS2R50, HTR3D, TOP1, LBH, CRHR1, FCRL2, CYYR1, ARMCX2, PARVA, PEAK3, RFFL, AVP, PATJ, DLGAP5, RHOH, LAMA4, ZSCAN31, IRF2, OR5AR1, DTWD1, AASS, TCF19, MEAK7, TMEM45B, ABHD1, SGTB, CCDC141, SPESP1, NANOS1, ZNF256, LECT2, HAUS6, SYT11, TMEM207, KRTAP4-3, METTL9, ATP11C, INPP1, MRPS18B, RSAD1, RNF167, IFNA14, SFRP4, ADAMTS7, TYMS, SORCS1, DYNLT3, GFOD1, SLITRK4, CACHD1, ANOS1, B3GNT7, GNA15, GALNT7, USP43, DHRS13, MYPN, NRG4, ADGRG4, HOXC12, FGD4, SLITRK3, DIAPH2, ZNF831, SEC11A, GPR85, CRYBG3, RIC3, FRG2C, PDZK1, OR2J1, NABP2, ZNF490, SIL1, CNR2, GNAT1, AGO3, ZNF480, CARD11, DSC1, LTC4S, BHLHA9, E2F3, KIR3DL3, ACOXL, EEA1, RASGEF1A, ID3, TIMP2, BCO2, ENGASE, CEP290, RASGRP3, PITRM1, TANGO2, RAD50, PIDD1, OR1D2, P2RX7, RHCG, APC, UGT2B15, CD24, DCAF4, TP63, SH3BP1, UGGT2, ROCK1, WFDC10B, MED30, BANK1, SNRPE, MAGI1, STK17A, TXNIP, CEP162, OR6S1, GABPB1, APPL2, TSHZ1, GADL1, NRP1, EVI2B, TNFRSF13C, MMP10, RAMP1, CA6, NIPAL2, PTPRE, ZNF549, S100PBP, GZMB, CERS4, ZNF274, WIPF2, SUGCT, CCDC85B, CATSPERE, BBS4, MNDA, MACROH2A1, SLC9B1, RSRC2, FBXL14, HSPBP1, CHKA, CDC6, RBMS1, OR2T6, ADGRG1, VAMP3, KLF2, SMURF1, EMX2, PCCA, IL32, CSF2, CCR7, SMPD3, PPFIA1, KCNMA1, BOK, KRTAP10-11, DDX43, PHIP, PAXBP1, ATP6V0A1, RDX, HCN3, SCN4A, NEO1, TARP, CXXC4, CKM, SLC16A5, LCN1, PITX1, ZNF638, CCDC158, PIGA, NT5C1A, ADCY1, REG3A, BMAL2, ABLIM1, LRP4, ASB2, ATAD5, NSUN4, LAMTOR3, RP2, MAML3, DEXI, CATSPER3, SCGB1D2, NABP1, BCL2L1, BARX2, RAB39B, LAIR2, PHKG1, LARP1B, SUN2, RNF38, PRPS1, OR10W1, PTPRCAP, DBH, RRAGD, NECAP1, SLC34A1, EPB41, SLC2A1, TLE1, PPP1R35, FIZ1, SLFN11, C16orf54, CNTFR, ENO4, HRH1, TCF20, RSRP1, OPRD1, SCN3B, WFDC2, CEBPG, DRC12, DDIT4L, IL15, TLCD1, MYOF, BORCS6, UBASH3A, PIGU, PBXIP1, GFI1, ACAD9, UBE2D2, TMEM39A, CGRRF1, ZKSCAN7, HOOK2, XIRP2, SPTSSB, SLC7A4, COL4A2, CUL5, AVL9, KDM7A, OR2T11, IL17RD, NOL3, FBLN2, FARP1, SNX13, LCE3D, OR56B1, OSR1, PGGT1B, UNG, RNF217, KLRB1, MUC3B, CTRB2, ADAM30, STAMBPL1, BRCC3, CTU2, ASB3, C1RL, DYNLL2, PFKFB1, ZFP41, MORF4L2, C1QL1, ADH1B, PTCHD1, YY1AP1, COMMD10, WWTR1, NADK2, CDC50B, JMJD1C, TSPOAP1, POLH, KCNC4, SKP1, KIR2DL5A, ZNF10, HDAC8, UNC119B, DZIP1, PVRIG, KIR2DL3, HAPLN1, MAGOH, MCTS1, FAM216B, GNLY, ATP6V0E2, GMPS, PAWR, TBC1D12, PARP16, HMOX2, CD6, UGT2B7, GOLIM4, JADE3, GASK1B, NAGK, HAUS5, FPGT, C2CD2, ASB10, SPMIP10, PDAP1, KLHL41, PLB1, TAS2R14, AFG2B, CYP3A4, CUTA, DBP, RLBP1, HS3ST1, PRSS23, PLEKHH2, DLL3, COQ4, TRIM68, NTN3, LAX1, LIG4, SRFBP1, ZDHHC17, NSRP1, SEL1L3, AXIN2, LRWD1, HUS1B, NPHP4, IDH1, NLGN1, NOD2, METTL5, E2F5, RCBTB2, HERPUD2, SHARPIN, AP1AR, SLC52A3, APH1A, NFATC2, ZNF443, FERMT2, RAB29, SNRPG, KIAA1549L, TECRL, GHR, OR2H2, NIPAL4, F10, POLRMT, SMAGP, SLC7A8, ANO5, MRPL36, HILPDA, SIRPD, IGFBP5, OSBPL8, ZXDB, APOBEC3D, WHAMM, SOX17, ADAM18, COMP, LRRK2, NAB1, IGFBPL1, PRG2, DPYD, RPUSD3, PGAP2, ZDHHC22, ABCB4, BAG3, TRABD2A, RAB11FIP3, SEC14L4, CHD9, HASPIN, EIF2S3, KCNH4, CYB561D1, TREML2, IKBIP, SF3A1, PPP1R13L, SOX21, TCP11, CD7, KIR3DL1, FGFBP2, C22orf23, NIPBL, BAZ2B, SETD6, AFF2, PIAS1, AGPS, GPX4, VOPP1, KCTD16, TNK1, MSH4, OSGEPL1, MRPL9, PTS, IL16, SLC4A1, GORAB, NDUFAF2, TKTL2, CDRT15, OR10P1, GAL3ST4, ITGAV, DTX3, MAGEA6, CYGB, PDZD4, QTRT1, TUBGCP3, ZDHHC21, ANKRD50, SRP72, PRKCZ, CXCR3, KYAT1, CTSE, ZNF18, DSG4, CCM2L, MTMR6, NCR3, TDP1, ZNF214, ZNRF2, NGRN, FADS1, KIR3DL2, C9orf78, AGFG1, CTAGE4, UBE2W, MIMS2, NEDD8, ZNF296, CPNE8, PRKCQ, RBPJ, RETREG3, TRIM55, USP11, LRATD2, CORO2B, SLFNL1, CD5, CLXN, JAK2, SACK1E, ADAMTSL4, CLRN3, CTSK, PTPRK, C17orf78, CASQ1, LARP6, NIBAN3, F13B, ELF2, GYPE, SIT1, GP2, CDKN2B, ZSWIM6, OR56A4, MRGPRD, POMGNT1, TSHB, OSBPL10, RHAG, ACD, STARD4, MYO1E, IFFO2, C1orf53, L3MBTL4, THAP11, NHLRC3, C12orf42, AIRE, SH3RF1, ATXN10, TFAP2B, AP3B1, A1BG, CCL24, HDAC9, IPO7, PRMT2, H3C3, LGR6, STT3A, PHKA2, ARHGAP28, POLR2F, ELK1, PIM2, KLKB1, ENPP2, PRPSAP1, PRRG4, PPP2R2C, GAMT, BAIAP2L2, HES6, NRDE2, GLRX5, CCDC30, PLA2G4D, METTL21A, FBXL20, ADAP2, FGF22, LCE4A, ZNF696, CDON, TMEM170A, ATPSCKMT, RUFY3, PSPN, SLC38A5, PGM3, TLE5, LAT, VPS50, IRAG1, ZNF860, EOMES, ITFG1, ENTPD5, IL10, ZNF71, PSMA7, ZNF419, PPP1R14A, SCPEP1, ZXDA, FBXO32, GPN2, TMEM220, RB1CC1, ACP3, S1PR5, MAPKAP1, P2RY14, SLC38A9, PLAGL1, SLC16A6, SLC13A5, GRHPR, ZC3H8, PIK3C2B, NGLY1, BACE1, REL, PLA2G6, GPR153, AVEN, PRADC1, BACE2, KBTBD4, FBXO31, NR2C1, OR4C15, DDC, TTN, ZDBF2, RPS4Y2, RGP1, ZNF688, EDN3, TMEM176A, FAM151B, SLC6A1, CYP4Z1, RNF157, TUT1, PVALB, PPIG, LMNTD2, MRGPRF, DDT, ATXN7L3B, NLRC3, SYCP2, LY9, HOXA7, PHF13, CCR8, HGD, SYTL3, ZBED11, RCCD1, EIF4A3

Column: srep29046-s2.xls-506GenesFC_1_2-Transcript_ID
Caption: Supplementary Table S1
Genes (423): CCNH, CD7, PPP2R2B, E2F5, ROCK1, EEIG1, CXCR1, ATAD2B, BLNK, UACA, MYOF, CD36, LYPD2, BIN1, SLC4A1, LYST, PLA2G4A, ADAP2, SLC44A2, LAT, FOSB, MGST1, LCN2, TAS2R14, TARP, SH2D2A, ITK, EOMES, H4C3, RAB30, CLEC12B, CHKA, SLC35A3, ID3, RNF217, OR6B2, CLIC3, ANKDD1A, LACC1, PIK3C2B, BHLHA9, SYT15, ATP8B4, SLC15A2, NSRP1, RASGRP3, CD3G, ATG10, CARD16, ABLIM1, CD5, APBA2, VEGFA, IKZF3, HDX, PBXIP1, RELCH, RRP12, ERBB2, ZFYVE16, SAMSN1, TSPAN5, PPIG, BCLAF3, CREB5, KIR2DL3, NKG7, FAR1, ARID5B, GZMA, ADAM9, FPR2, STAP1, PIGA, WSB1, KIR3DL3, EEA1, CD2, F2R, ZNF518A, RUFY3, KRT23, SLC16A6, SIT1, NRP1, TBX21, CHML, FGFBP2, NOD2, LIN7A, GEN1, IFIT1B, FBXO32, TNS3, ZNF37A, OLR1, TLE1, ZNF443, LRMDA, KIR3DL2, TMEM106C, HNRNPH3, CNR2, ST3GAL6, NIPAL2, ZNF69, KIR2DL4, NABP1, VN1R2, FAM135A, CCR7, CHI3L2, TPD52, TMEM176B, JAK2, FHIT, KIR2DS2, BCL11B, NFATC2, LAX1, IL32, ZNF638, CUL5, CD3D, KIR2DL1, TCERG1, GASK1B, S100Z, SREK1, CD8A, CEL, TIGIT, KIR2DL2, CNTLN, ECHDC1, CEP152, CD24, CD22, DST, PHIP, CPNE8, SYCP2, METTL15, MAP4K3, PCED1B, SKAP1, RILPL1, FCMR, GOLGB1, AKAP9, HDAC9, OR2J1, S1PR1, PRKCH, GZMH, KIR3DL1, TCL1A, PTPRCAP, ANKRD26, IL2RA, FCRL1, LAIR2, ADGRG1, KLF6, LRRK2, ZEB2, DDX21, APC, CGAS, CEP295, ACVR2A, KIR3DS1, IL10, ENPP2, NCR3, CXCR5, IL2RB, UGGT2, CD79A, PLEKHA1, RNF157, VCAN, PRKACB, FCER2, FGD6, RHOH, RAD50, PTGDS, ZDBF2, KLRB1, ZNF117, SPON2, NBEAL1, P2RY10, BLK, GALNT3, SIDT1, RB1CC1, PIM2, ADAMTS1, ABCB4, BAZ2B, OTUD7B, NEO1, IL7R, FCRL6, PLEKHF1, PRF1, PAIP2B, IFFO2, CEACAM6, GNLY, SAMD3, EPHX2, DCBLD1, PRSS23, S100B, MLLT11, CTSW, NIBAN3, ACP3, CYP3A4, ZAP70, DMXL2, PDGFRB, KIR2DS1, C9orf72, FCRL2, STK17A, DPYD, GPN3, SLC22A15, WASHC4, CEP83, BCL2, OPTN, CFL2, PNPLA8, NAIP, CCDC88A, ZNF267, LACTB, TMTC2, KLRK1, MS4A1, SYTL3, TFDP2, ZNF354B, STAMBPL1, LCK, OSBPL8, TGFBR3, ITPR3, CLEC7A, CHD1, RSRP1, FPGT, ZNF326, FER, CDK5RAP3, MIS18BP1, PTS, P2RX5, C1QC, AGAP2, PVALB, DOCK4, PDZD4, IL15, H3C4, DIAPH2, NCR1, SLC2A1, DDX43, ANO5, BANK1, IFITM1, XAGE5, ZFC3H1, TFEC, STARD4, CCL28, SPOCK2, KIR2DS4, SLITRK4, ALOX5AP, MDGA1, SLC38A1, PDPR, TPR, SH2D1A, USP17L2, CYFIP2, FGD4, PAX5, SPIB, PLXDC2, CARMIL2, CYP4Z1, BACH2, KCNMA1, LBH, AKR1C3, TMEM176A, VNN2, CCDC112, CD52, S1PR5, TRIB2, SLC7A8, TLR2, GPX7, ESF1, CDC42BPA, GZMB, HNMT, TET2, TBC1D7, MYO1E, SORT1, WDFY3, TRABD2A, BOD1L1, HRH2, PYHIN1, KDM7A, ZDHHC21, RAB12, CPED1, PRKCQ, ZNF831, FCRLA, IFT88, RPS4Y2, NLRP3, C1QA, SEL1L3, NSG1, HGD, P2RY8, NT5E, LY9, EPB41L4A, SLFN12, ZFY, HK2, CRYBG3, TMEM156, SLAMF6, CARD11, DHRS3, PLCG1, SCLT1, PLEKHG1, PPP1R16B, TNRC6C, CD28, BTLA, CLEC17A, ZC2HC1A, OSBPL10, IDH1, IL2RG, RHOF, SNX10, CD19, RIF1, TTC9, TCF7, CD247, SIRPD, NIPSNAP3A, ADGRB3, ZNF644, GFOD1, SRFBP1, ANKRD50, TMF1, P2RX1, GZMK, DTHD1, CTSK, ARL5B, UBASH3A, ERV3-1, SKIL, CD6, GPR18, RBM47, FAM117A, RHD, FCGR2B, ZNF257, KLF4, MCTP1, RASGRP1, FAM151B, CD96, PGGT1B, STAT4, FCRL3, SH2D1B, C12orf57, CST7, ALPK1, PVRIG, MANEA, SPRED1, PIK3C2A, CEP290, GPM6A, CCR8, P2RX7, RUMY4, P2RY14, ETS1, CD200, ADGRD1, GCSAM, PATJ, RAB39B, LEF1, SLC25A38

Column: srep29046-s2.xls-79GenesFC_1_5-Transcript_ID; srep29046.nxml--79_Significant_Genes_in_Microarray_Analysis_with_log2_FC_1_5
Caption: Supplementary Table S1
Genes (64): CD22, NKG7, KIR2DS2, SKAP1, OLR1, CD8A, RHOH, CTSW, IL2RB, CD2, KIR3DL2, IKZF3, CD28, NFATC2, KIR2DL3, FCRL1, TMEM176A, CST7, KLRK1, KLRB1, IFITM1, ZFY, CD24, PRF1, SPOCK2, FOSB, CD247, CCR7, GZMB, SLAMF6, GZMA, MS4A1, KIR2DS1, ADGRG1, FCRLA, FCRL3, LEF1, FCMR, CD79A, TGFBR3, KIR2DS4, CD5, PAX5, SAMD3, KIR3DS1, ETS1, SH2D1A, FGFBP2, KIR2DL1, KIR2DL2, CD96, TMEM176B, TCL1A, FCER2, CD3D, P2RY10, GZMK, IL7R, CD3G, BTLA, FCRL6, GNLY, ITK, RASGRP1
